Source: Rummagene, which extracts columns of genes from supplementary tables. Genes are given as human symbols even where the study used another organism, and not in the table's order.

Genes (837): ABCA5, ABCB1, ABCC2, ABHD12B, ACE, ACHE, ACOT11, ACP5, ACSL1, ACSL6, ADAM19, ADAM28, ADAM8, ADAMTSL4, ADGRA2, ADGRD1, ADGRE1, ADGRG3, ADGRG5, ADHFE1, ADO, ADORA2A, AGAP3, AGBL4, AHNAK, AHSP, AK5, AKAP19, AKAP6, ALAS2, ALPK3, AMIGO2, AMT, ANK1, ANK3, ANKDD1A, ANKRD24, ANKRD9, ANPEP, ANTXR1, ANXA3, AOAH, APBA1, APBA2, APBB1, APOBEC3A, APOBEC3H, APOBR, AQP1, AQP3, AQP9, ARAP3, AREG, ARG1, ARHGAP31, ARHGEF37, ARID3B, ARL4A, ART4, ASB13, ASF1B, ASNS, ATN1, ATP1B1, ATP2B1, ATP6V0A1, ATP7B, ATP8B4, ATXN1, AZU1, B4GAT1, BAG2, BASP1, BCL2A1, BCO2, BEST3, BEX2, BHLHE40, BICDL1, BIN2, BMAL1, BNC2, BPGM, BPI, BTBD3, BTLA, C11orf21, C11orf96, C14orf132, C17orf107, C3AR1, C5AR1, C5AR2, C8orf88, CA1, CA2, CA3, CA8, CABLES1, CABP4, CACNA1D, CACNA1I, CACNA2D4, CACNB2, CACNB4, CAMKK1, CAPSL, CARNS1, CBX1, CCDC144A, CCDC180, CCDC183, CCDC57, CCDC85C, CCDC9, CCL3, CCL3L3, CCL4L2, CCL5, CCND1, CCR7, CCSER1, CD14, CD177, CD2, CD226, CD24, CD244, CD247, CD28, CD300E, CD36, CD3E, CD5, CD6, CD7, CD8A, CD8B, CD9, CDC14B, CDC42BPA, CDH1, CDK11A, CEBPA, CEBPD, CEP126, CEP295NL, CERKL, CFAP45, CFAP54, CFAP70, CFD, CHD5, CHST2, CHST3, CLCF1, CLEC12A, CLEC4D, CLEC5A, CLEC7A, CLMB, CMKLR1, CMTM8, CNTNAP1, COBLL1, COL19A1, COL1A1, COL6A2, COL9A2, COX6C, CR1, CRIP2, CSAD, CSF1, CSF2RA, CSTA, CTHRC1, CTSE, CTTN, CUBN, CXCL12, CXCL16, CXCL2, CXCL8, CXCR3, CXCR5, CYB5R2, CYP4F3, CYSLTR2, DAPK1, DAPK2, DBNDD2, DENND2C, DEPP1, DHCR24, DIPK1C, DLC1, DLG2, DLL1, DMTN, DNAH14, DNAH7, DNAJA4, DNAJC6, DNMT3B, DOCK1, DOCK3, DOCK5, DOCK6, DPP4, DRICH1, DSC2, DST, DTD1, DUSP2, DUSP4, DYNC2H1, DYSF, E2F7, ECE1, EDA2R, EDN1, EEIG1, EFNB2, EGR2, EGR3, EIF5A2, ELAPOR2, ELL2, EMILIN2, EML5, EML6, ENO2, EPB42, EPHA4, EPHX2, EPN2, ERBB2, EREG, ERFE, ERMN, ERVK3-1, ESAM, ESR2, EXOSC6, FAAH2, FABP5, FAM167A, FAM177B, FAM186B, FAM24B, FAXDC2, FBLN7, FCAR, FCER1G, FCER2, FCGR1A, FCGR2B, FCGR3A, FCGR3B, FCRL2, FCRL3, FCRL5, FECH, FFAR2, FGR, FHAD1, FHDC1, FHL2, FHL3, FJX1, FKBP14, FLACC1, FMN1, FNDC3B, FOSL2, FOXO1, FPGT-TNNI3K, FPR1, FPR2, FRRS1, FRY, FSTL4, FXYD2, FZD5, G0S2, GABARAPL1, GABBR1, GABRR2, GAD1, GALNT11, GALNT3, GALNT6, GARIN1A, GATA1, GATA2, GBP2, GCNT2, GCNT4, GCOM1, GCSAM, GEM, GFI1B, GGT1, GGT7, GIMAP5, GMPR, GNAL, GOLGA6L10, GOLGA8Q, GOLGA8R, GPR15, GPR75, GPR84, GRAP2, GRAPL, GRHL1, GSTM2, GYPA, H2AC14, H2AC4, H2AC8, H2BC13, H2BC14, H2BC26, H2BC3, H3C12, H3C2, H3C3, H3C7, H4C11, H4C13, H4C15, H4C3, H4C8, HACD1, HAL, HBA1, HBA2, HBB, HBD, HBG1, HBG2, HCAR2, HCAR3, HCFC1R1, HDC, HEMGN, HES1, HES6, HGF, HHIP, HIGD1A, HIVEP3, HK3, HMBS, HOMER2, HOOK1, HOXB2, HPCAL4, HRK, HSF4, HTRA3, ICA1, ICAM1, IFIT1, IFIT2, IGF2BP2, IGLL1, IGSF9B, IL11RA, IL18RAP, IL1R1, IL1RN, IL20RB, IL9R, INHBA, INPP1, ISYNA1, ITGA2B, ITGA9, ITGAM, ITGAV, ITGAX, ITGB3, ITK, ITPR3, JAG1, JAKMIP1, JAM3, JHY, KCNE1, KCNIP2, KCNJ15, KCNJ16, KDM6B, KEL, KHDRBS2, KIAA0513, KIF26B, KIF5C, KIFC3, KLF1, KLHDC8B, KLRB1, KLRC1, KYNU, LAT, LCT, LENG8, LFNG, LGALS3, LIF, LILRA5, LILRB3, LIPT2, LMNA, LMTK1, LOC124903372, LOC400499, LONRF3, LRP12, LRRC14B, LRRC25, LRRC37A, LRRK2, LSMEM1, LTBP1, LYZ, MAFB, MAGED4, MAL, MAMLD1, MAN1C1, MAP2, MAP3K13, MAP7, MAP7D2, MAPK8IP1, MAPK8IP3, MARCHF1, MARCKS, MARCKSL1, MAST4, MC1R, MCEMP1, MCOLN2, MDK, MED12L, MEFV, MEIS1, MELTF, MERTK, MFSD2B, MGAM, MGLL, MICAL2, MICU3, MIMS2, MLLT3, MMP25, MMP9, MN1, MNDA, MPIG6B, MPZL3, MS4A1, MS4A14, MS4A3, MS4A4E, MSANTD7, MSRB3, MT1X, MTSS1, MUC1, MUC4, MYBPC3, MYL4, MYLK4, MYO15A, MYO1C, MYO1D, MYO1E, NABP1, NBPF10, NBPF14, NCAM1, NCEH1, NCKAP1, NCR3LG1, NDFIP2, NDRG4, NEB, NEDD8-MDP1, NEK3, NELL2, NFAM1, NFATC4, NFE2, NFIA, NFKB2, NHSL1, NHSL2, NHSL3, NID1, NLGN3, NLRC4, NMNAT3, NOL4L, NPAS2, NPIPB11, NPIPB12, NPIPB15, NPIPB4, NPIPB5, NPL, NPR3, NR4A1, NR4A2, NR4A3, NRCAM, NRG3, NRGN, NRIP3, NRN1, NTRK1, NUP62CL, OBSL1, OSBP2, OSBPL10, OSCAR, OSM, OTUD7B, OVGP1, P2RY1, PABPN1L, PACSIN1, PADI2, PAM, PANX1, PANX2, PAQR9, PARVB, PATJ, PBX1, PBX4, PCDHB9, PCDHGB1, PCED1B, PCSK5, PDE2A, PDE4A, PDF, PDGFRB, PDXP, PDZD4, PEG10, PELI1, PFKFB2, PHKA1, PHOSPHO1, PIMREG, PIP4K2C, PKHD1L1, PLA2G4A, PLAUR, PLCB4, PLCH2, PLCL1, PLEKHF1, PLEKHG3, PLEKHH2, PLEKHH3, PLPPR2, PLXDC1, PLXDC2, PMF1-BGLAP, PODXL, PPFIBP2, PPM1N, PPP2R2B, PPP2R2C, PRAM1, PRG2, PRKG1, PRMT2IP, PROK2, PTAFR, PTGR3, PTPN13, PTPN7, PTPRK, PTTG2, PTX3, PXN, RAB44, RAB6B, RADX, RAG2, RAMACL, RAP1GAP, RARG, RASA3, RASGEF1B, RASGRF2, RASGRP3, RASGRP4, RASSF8, RBMS3, RETN, RFX8, RGPD2, RGPD5, RGPD6, RGS13, RGS18, RGS2, RHBDF1, RHCE, RHD, RIC3, RIN3, RIPOR3, RNASE2, ROBO3, RORA, RTP5, RUNX2, S100A12, S100A9, S100P, S1PR3, S1PR5, SACK1F, SACK1G, SAMD12, SAMHD1, SAMSN1, SAP30, SAXO5, SCIMP, SCN2A, SCN3A, SCN8A, SCRN1, SDC1, SDC4, SDR42E1, SELENBP1, SELPLG, SEMA3B, SEMA6A, SEMA7A, SERHL2, SERPINA1, SERPINB10, SETD6, SFT2D3, SGK1, SGMS2, SH2D1A, SH2D2A, SH2D3A, SHANK3, SHISA2, SIGLEC14, SIGLEC6, SIGLEC9, SIK1, SIRPB1, SKAP1, SKI, SLA2, SLAMF1, SLAMF7, SLC11A1, SLC14A1, SLC16A3, SLC16A6, SLC18A2, SLC19A2, SLC1A3, SLC22A15, SLC22A4, SLC25A37, SLC2A14, SLC2A9, SLC35G2, SLC36A1, SLC41A2, SLC4A1, SLC4A8, SLC6A16, SLC6A8, SLC6A9, SLC7A11, SLC8A3, SLCO3A1, SLCO4A1, SLCO4C1, SLCO5A1, SLFN14, SMARCD3, SMIM24, SNCA, SNED1, SNPH, SOCS3, SOWAHD, SOX11, SOX5, SOX6, SOX7, SPATC1, SPHK1, SPIN2A, SPIRE1, SPNS2, SPOCK2, SPON2, SPRED1, SPTB, SPTBN5, SRRM2, SRXN1, STAT4, STEAP3, STRADB, STRIP2, STX1A, SULT1B1, SUMO4, SYCP2, SYDE2, SYNPO, SYNPO2, SYTL3, SYTL4, TACC2, TAFA1, TAL1, TANC1, TBC1D12, TBC1D30, TBC1D3B, TC2N, TCEA3, TCF7, TCFL5, TCL1A, TCN1, TDRD9, TENM1, TENT5C, TES, TGFB2, THBS1, THBS4, THEMIS, THRB, TIFA, TIGAR, TIPE2, TLCD4, TLCD5, TLE1, TLE3, TLR4, TMCC2, TMEM150C, TMEM176B, TMEM236, TMEM60, TMEM88, TMOD1, TNFRSF10A, TNFRSF10C, TNFRSF21, TNFSF12, TNFSF4, TNIK, TNNT3, TPCN1, TPM1, TPM2, TRABD2A, TRAF1, TREM1, TRH, TRIM10, TRIM58, TRIM71, TRPM6, TRPS1, TSHZ2, TSNARE1, TSPAN15, TSPAN32, TSPAN5, TTC12, TTC39B, TTLL9, TTN, TUBB1, TUBB2A, TXK, UBASH3A, UGGT2, UGT3A2, UGT8, UPB1, UPP1, USP36, UST, VCAN, VNN1, VPREB3, VWA5A, WIPI1, WWC2, XK, YPEL4, ZBED6, ZBP1, ZC3H12C, ZDBF2, ZDHHC11B, ZFPM1, ZNF300, ZNF316, ZNF331, ZNF483, ZNF532, ZNF703, ZNF783, ZNF860, ZNHIT2
Column: HEM3-9-e70176-s012.xlsx-GEX_signatures_LowHigh_for_Manu-GeneID

Genes (840): ABCA5, ABCB1, ABCC2, ABHD12B, ACE, ACHE, ACOT11, ACP5, ACSL1, ACSL6, ADAM19, ADAM28, ADAM8, ADAMTSL4, ADGRA2, ADGRD1, ADGRE1, ADGRG3, ADGRG5, ADHFE1, ADO, ADORA2A, AGAP3, AGBL4, AHNAK, AHSP, AK5, AKAP19, AKAP6, ALAS2, ALPK3, AMIGO2, AMT, ANK1, ANK3, ANKDD1A, ANKRD24, ANKRD9, ANPEP, ANTXR1, ANXA3, AOAH, APBA1, APBA2, APBB1, APOBEC3A, APOBEC3H, APOBR, AQP1, AQP3, AQP9, ARAP3, AREG, ARG1, ARHGAP31, ARHGEF37, ARID3B, ARL17A, ARL4A, ART4, ASB13, ASF1B, ASNS, ATN1, ATP1B1, ATP2B1, ATP6V0A1, ATP7B, ATP8B4, ATXN1, AZU1, B4GAT1, BAG2, BASP1, BCL2A1, BCO2, BEST3, BEX2, BHLHE40, BICDL1, BIN2, BMAL1, BNC2, BPGM, BPI, BTBD3, BTLA, C11orf21, C11orf96, C14orf132, C17orf107, C3AR1, C5AR1, C5AR2, C8orf88, CA1, CA2, CA3, CA8, CABLES1, CABP4, CACNA1D, CACNA1I, CACNA2D4, CACNB2, CACNB4, CAMKK1, CAPSL, CARNS1, CBX1, CCDC144A, CCDC180, CCDC183, CCDC57, CCDC85C, CCDC9, CCL3, CCL3L3, CCL4L2, CCL5, CCND1, CCR7, CCSER1, CD14, CD177, CD2, CD226, CD24, CD244, CD247, CD28, CD300E, CD36, CD3E, CD5, CD6, CD7, CD8A, CD8B, CD9, CDC14B, CDC42BPA, CDH1, CDK11A, CEBPA, CEBPD, CEP126, CEP295NL, CERKL, CFAP45, CFAP54, CFAP70, CFD, CHD5, CHST2, CHST3, CLCF1, CLEC12A, CLEC4D, CLEC5A, CLEC7A, CLMB, CMKLR1, CMTM8, CNTNAP1, COBLL1, COL19A1, COL1A1, COL6A2, COL9A2, COX6C, CR1, CRIP2, CSAD, CSF1, CSF2RA, CSTA, CTHRC1, CTSE, CTTN, CUBN, CXCL12, CXCL16, CXCL2, CXCL8, CXCR3, CXCR5, CYB5R2, CYP4F3, CYSLTR2, DAPK1, DAPK2, DBNDD2, DENND2C, DEPP1, DHCR24, DIPK1C, DLC1, DLG2, DLL1, DMTN, DNAH14, DNAH7, DNAJA4, DNAJC6, DNMT3B, DOCK1, DOCK3, DOCK5, DOCK6, DPP4, DRICH1, DSC2, DST, DTD1, DUSP2, DUSP4, DYNC2H1, DYSF, E2F7, ECE1, EDA2R, EDN1, EEIG1, EFNB2, EGR2, EGR3, EIF5A2, ELAPOR2, ELL2, EMILIN2, EML5, EML6, ENO2, EPB42, EPHA4, EPHX2, EPN2, ERBB2, EREG, ERFE, ERMN, ERVK3-1, ESAM, ESR2, EXOSC6, FAAH2, FABP5, FAM167A, FAM177B, FAM186B, FAM24B, FAXDC2, FBLN7, FCAR, FCER1G, FCER2, FCGR1A, FCGR2B, FCGR2C, FCGR3A, FCGR3B, FCRL2, FCRL3, FCRL5, FECH, FFAR2, FGR, FHAD1, FHDC1, FHL2, FHL3, FJX1, FKBP14, FLACC1, FMN1, FNDC3B, FOSL2, FOXO1, FPGT-TNNI3K, FPR1, FPR2, FRRS1, FRY, FSTL4, FXYD2, FZD5, G0S2, GABARAPL1, GABBR1, GABRR2, GAD1, GALNT11, GALNT3, GALNT6, GARIN1A, GATA1, GATA2, GBP2, GCNT2, GCNT4, GCOM1, GCSAM, GEM, GFI1B, GGT1, GGT7, GIMAP5, GMPR, GNAL, GOLGA6L10, GOLGA8Q, GOLGA8R, GPR15, GPR75, GPR84, GRAP2, GRAPL, GRHL1, GSTM2, GYPA, H2AC14, H2AC4, H2AC8, H2BC13, H2BC14, H2BC26, H2BC3, H3C12, H3C2, H3C3, H3C7, H4C11, H4C13, H4C15, H4C3, H4C8, HACD1, HAL, HBA1, HBA2, HBB, HBD, HBG1, HBG2, HCAR2, HCAR3, HCFC1R1, HDC, HEMGN, HES1, HES6, HGF, HHIP, HIGD1A, HIVEP3, HK3, HMBS, HOMER2, HOOK1, HOXB2, HPCAL4, HRK, HSF4, HTRA3, ICA1, ICAM1, IFIT1, IFIT2, IGF2BP2, IGLL1, IGSF9B, IL11RA, IL18RAP, IL1R1, IL1RN, IL20RB, IL9R, INHBA, INPP1, ISYNA1, ITGA2B, ITGA9, ITGAM, ITGAV, ITGAX, ITGB3, ITK, ITPR3, JAG1, JAKMIP1, JAM3, JHY, KCNE1, KCNIP2, KCNJ15, KCNJ16, KDM6B, KEL, KHDRBS2, KIAA0513, KIF26B, KIF5C, KIFC3, KLF1, KLHDC8B, KLRB1, KLRC1, KLRC4-KLRK1, KYNU, LAT, LCT, LENG8, LFNG, LGALS3, LIF, LILRA5, LILRB3, LIPT2, LMNA, LMTK1, LONRF3, LRP12, LRRC14B, LRRC25, LRRC37A, LRRK2, LSMEM1, LTBP1, LYZ, MAFB, MAGED4, MAL, MAMLD1, MAN1C1, MAP2, MAP3K13, MAP7, MAP7D2, MAPK8IP1, MAPK8IP3, MARCHF1, MARCKS, MARCKSL1, MAST4, MC1R, MCEMP1, MCOLN2, MDK, MED12L, MEFV, MEIS1, MELTF, MERTK, MFSD2B, MGAM, MGLL, MICAL2, MICU3, MIMS2, MLLT3, MMP25, MMP9, MN1, MNDA, MPIG6B, MPZL3, MS4A1, MS4A14, MS4A3, MS4A4E, MSRB3, MT1X, MTSS1, MUC1, MUC4, MYBPC3, MYL4, MYLK4, MYO15A, MYO1C, MYO1D, MYO1E, NABP1, NBPF10, NBPF14, NCAM1, NCEH1, NCKAP1, NCOR2, NCR3LG1, NDFIP2, NDRG4, NEB, NEDD8-MDP1, NEK3, NELL2, NFAM1, NFATC4, NFE2, NFIA, NFKB2, NHSL1, NHSL2, NHSL3, NID1, NLGN3, NLRC4, NMNAT3, NOL4L, NPAS2, NPIPB11, NPIPB12, NPIPB15, NPIPB3, NPIPB4, NPIPB5, NPL, NPR3, NR4A1, NR4A2, NR4A3, NRCAM, NRG3, NRGN, NRIP3, NRN1, NTRK1, NUP62CL, OBSL1, OSBP2, OSBPL10, OSCAR, OSM, OTUD7B, OVGP1, P2RY1, PABPN1L, PACSIN1, PADI2, PAM, PANX1, PANX2, PAQR9, PARVB, PATJ, PBX1, PBX4, PCDHB9, PCDHGB1, PCED1B, PCSK5, PDE2A, PDE4A, PDF, PDGFRB, PDPK1, PDXP, PDZD4, PEG10, PELI1, PFKFB2, PHKA1, PHOSPHO1, PIMREG, PIP4K2C, PKHD1L1, PLA2G4A, PLAUR, PLCB4, PLCH2, PLCL1, PLEKHF1, PLEKHG3, PLEKHH2, PLEKHH3, PLPPR2, PLXDC1, PLXDC2, PMF1-BGLAP, PODXL, PPFIBP2, PPM1N, PPP2R2B, PPP2R2C, PRAM1, PRG2, PRKG1, PRMT2IP, PROK2, PTAFR, PTGR3, PTPN13, PTPN7, PTPRK, PTTG2, PTX3, PXN, RAB44, RAB6B, RADX, RAG2, RAMACL, RAP1GAP, RARG, RASA3, RASGEF1B, RASGRF2, RASGRP3, RASGRP4, RASSF8, RBMS3, RETN, RFX8, RGPD2, RGPD5, RGPD6, RGS13, RGS18, RGS2, RHBDF1, RHCE, RHD, RIC3, RIN3, RIPOR3, RNASE2, ROBO3, RORA, RTP5, RUNX2, S100A12, S100A9, S100P, S1PR3, S1PR5, SACK1F, SACK1G, SAMD12, SAMHD1, SAMSN1, SAP30, SAXO5, SCIMP, SCN2A, SCN3A, SCN8A, SCRN1, SDC1, SDC4, SDR42E1, SELENBP1, SELPLG, SEMA3B, SEMA6A, SEMA7A, SERHL2, SERPINA1, SERPINB10, SETD6, SFT2D3, SGK1, SGMS2, SH2D1A, SH2D2A, SH2D3A, SHANK3, SHISA2, SIGLEC14, SIGLEC6, SIGLEC9, SIK1, SIRPB1, SKAP1, SKI, SLA2, SLAMF1, SLAMF7, SLC11A1, SLC14A1, SLC16A3, SLC16A6, SLC18A2, SLC19A2, SLC1A3, SLC22A15, SLC22A4, SLC25A37, SLC2A14, SLC2A9, SLC35G2, SLC36A1, SLC41A2, SLC4A1, SLC4A8, SLC6A16, SLC6A8, SLC6A9, SLC7A11, SLC8A3, SLCO3A1, SLCO4A1, SLCO4C1, SLCO5A1, SLFN14, SMARCD3, SMIM24, SNCA, SNED1, SNPH, SOCS3, SOWAHD, SOX11, SOX5, SOX6, SOX7, SPATC1, SPHK1, SPIN2A, SPIRE1, SPNS2, SPOCK2, SPON2, SPRED1, SPTB, SPTBN5, SRRM2, SRXN1, STAT4, STEAP3, STRADB, STRIP2, STX1A, SULT1B1, SUMO4, SYCP2, SYDE2, SYNPO, SYNPO2, SYTL3, SYTL4, TACC2, TAFA1, TAL1, TANC1, TBC1D12, TBC1D30, TBC1D3B, TC2N, TCEA3, TCF7, TCFL5, TCL1A, TCN1, TDRD9, TENM1, TENT5C, TES, TGFB2, THBS1, THBS4, THEMIS, THRB, TIFA, TIGAR, TIPE2, TLCD4, TLCD5, TLE1, TLE3, TLR4, TMCC2, TMEM150C, TMEM176B, TMEM236, TMEM60, TMEM88, TMOD1, TNFRSF10A, TNFRSF10C, TNFRSF21, TNFSF12, TNFSF4, TNIK, TNNT3, TPCN1, TPM1, TPM2, TRABD2A, TRAF1, TREM1, TRH, TRIM10, TRIM58, TRIM71, TRPM6, TRPS1, TSHZ2, TSNARE1, TSPAN15, TSPAN32, TSPAN5, TTC12, TTC39B, TTLL9, TTN, TUBB1, TUBB2A, TXK, UBASH3A, UGGT2, UGT3A2, UGT8, UPB1, UPP1, USP36, UST, VCAN, VNN1, VPREB3, VWA5A, WIPI1, WWC2, XK, YPEL4, ZBED6, ZBP1, ZC3H12C, ZDBF2, ZDHHC11B, ZFPM1, ZNF300, ZNF316, ZNF331, ZNF483, ZNF532, ZNF703, ZNF783, ZNF860, ZNHIT2
Column: HEM3-9-e70176-s012.xlsx-GEX_signatures_LowHigh_for_Manu-Gene_name

Genes (47): ABCB1, ADHFE1, ALPK3, AOAH, ARHGAP31, ASB13, BEST3, BTLA, CD300E, CXCL2, DTD1, DUSP4, EML6, EPHA4, FHL2, GCSAM, GFI1B, HIVEP3, HTRA3, IGF2BP2, LENG8, MELTF, MPIG6B, MYO1E, NPR3, PABPN1L, PANX2, PTAFR, RASA3, RORA, SCRN1, SDR42E1, SFT2D3, SKI, SLC41A2, SLC6A16, SLC7A11, SPTBN5, TBC1D12, THRB, TLE3, TPM1, TSHZ2, TSNARE1, TTLL9, ZBP1, ZC3H12C
Column: HEM3-9-e70176-s003.xlsx-Sheet1-Gene

Paper: PMC12301861
